Paper: PMC12209978
Source: Rummagene, which extracts columns of genes from supplementary tables. Genes are given as human symbols even where the study used another organism, and not in the table's order.

Column: mmc3.xlsx-ICZ-names; mmc3.xlsx-MCZ-names; mmc3.xlsx-BCZ-names; mmc3.xlsx-TCZ-names; mmc6.xlsx-MCZ-names; and 3 more
Genes (978): KRT6B LTB FN1 IL18R1 CD55 PCNA TLR8 HMGB2 GZMA TLR3 FFAR3 RELA LYZ CLEC4D CD69 DDIT3 IGFBP5 COL6A1 BST1 HBB ETV5 TAP1 UPK3A CLCF1 C1QA DUSP1 FZD8 NRG4 CCR10 SELPLG ACVR1B ADIRF WNT7B IFITM1 EFNB1 LIFR CLU BMP7 AXL CSF2RA FLT1 RPL37 OASL NR1H4 TNFRSF9 IFITM3 ITGB2 CCL21 KRT16 EMP3 ITGB1 BID CD164 HSD17B2 FFAR4 TNFRSF19 RNF43 IL10 IL17RE ST6GALNAC3 RELT NDUFB1 TNFSF8 GNLY WNT10B CALM3 HSP90AA1 TIGIT TNFSF13B KRT7 CXCR2 COL14A1 CXCR5 GDF3 RERG WNT7A TSLP ITGB8 IL15 DIO2 KLF2 KRT15 HLA-DRB1 SELL CLEC12A LAIR1 TIMP1 EPHB2 PSCA CXCL16 BGN LMNA IFNG ADGRB2 COL9A3 ESR1 ACVRL1 FZD1 CCRL2 OSM IL22RA1 SPRY4 REG1A CD276 LTBR CYP19A1 SOX9 PRSS2 CLOCK COL5A1 TEK CCL15 TNFRSF10A ICOS CALD1 PTGES HLA-B MYBPC1 WNT3 IL17RB CD3D HLA-E BMPR2 TNFSF12 SPRY2 CLEC4E GADD45B FGF13 GPX1 CD68 OAS3 AGR2 IL11RA NR1H3 HSPB1 ANKRD30A BATF3 KLRB1 ACKR3 CD80 PDPN MAF SPARCL1 RAC2 IL7R BMP2 EGFR LEFTY1 SPOCK2 BMP3 OLR1 CD2 IER3 TNFSF10 TNFSF4 ANG CD63 ROR1 NOTCH2 FZD5 RIGI ITGAX KLRK1 COL8A1 ANXA1 CPB1 NR3C1 IGF2 IGF2R PIP BTG1 ACTG2 TUBB4B CD3G TOP2A CXCL5 RAMP2 KRT6A GDF9 IL17A ITGAE OLFM4 TLR5 OXER1 SUCNR1 HLA-DQB1 VHL SRC WNT2B H4C3 SLC2A4 UBE2C IDO1 IFI27 RXRB CXCL1 NRXN3 LAMP3 HPGDS AREG ADM2 COL6A2 ITGA6 ADGRF1 AHR OAS1 IL20 NPR2 AZGP1 PLA2R1 FOXF1 KRT4 CMKLR1 TYMS CDH11 WNT4 LYVE1 MSMB COL6A3 HAVCR2 AZU1 P2RY12 FFAR2 INHBA RARRES1 STAT5A CSF3R ADGRF5 MYH11 IFNL3 WNT5B CCND1 CTNNB1 MMP1 RARA EGF MMP16 PTPRC ARHGDIB TNFSF15 COL4A2 TXK CIITA CCR5 PDCD1 CELSR1 EPHB6 CD37 JAK2 DUSP4 NGFR CXCR4 FASLG VWF BRCA1 FGG ADGRD1 CD79A IAPP ETS1 NFKBIA FOXP3 CD81 FGFR2 CCL20 RARB TGFB3 TNFAIP6 CCR7 PHLDA2 NLRC5 ADGRG1 CFD GATA3 CD300A GPBAR1 IGF1R G6PC2 IL15RA CD84 GZMB CPA3 CLEC7A COL21A1 ADORA2A IL33 CUZD1 TNFSF18 BMP5 SOD1 CX3CL1 APOD CSK TCL1A TNFRSF12A SLPI ATG10 HLA-DQA1 FABP5 SOX2 FYB1 PROK2 GCG BCL2L1 TP53 ITGB4 UCP1 LY6D PPARD RGS5 COL9A1 CD28 S100A6 TYMP OSMR TGFBR1 CTSG RUNX3 KLK3 MMP2 CXCL17 ADIPOQ FASN FZD7 FKBP5 BMPR1A WNT9A COL18A1 CALM2 PTGIS TNFRSF10D BAG3 CXCL12 VCAM1 TPM1 TLR1 SERPINB5 FPR1 ROMO1 TYROBP BMP4 EIF5A FKBP11 KRT24 KRAS INSR CCL4L2 ACKR1 RPS4Y1 IL34 HSP90B1 WNT11 VTN LGALS3 MS4A1 GC LUM EZH2 INHBB CD86 RAC1 AQP3 BEST1 MS4A4A MMP7 SMAD2 AKT1 HGF ITGAM RAD51 PTGDS CSF1 CCL23 GSN NOTCH3 SMO CALB1 HIF1A FCGR3A CD3E CD53 LPAR5 ATG5 CD274 ABL1 IL12B QRFPR CD58 COL12A1 CHEK2 ATM HDAC5 ACVR2A MAPK13 SEC61G ADGRE5 TNFSF11 IL17RA BIRC5 TAP2 PDGFC IL18 CCL18 GZMK ADGRG2 GSTP1 SNAI2 HLA-DRB5 ACTA2 PTK2 NLRP1 LMTK1 IGF1 ATG12 WNT2 EFNA1 ICAM2 P2RX5 TNFRSF1A IL24 EPCAM COX7C PTTG1 KRT5 PNMT PSAP IL6R CCL7 PDGFD TGFB1 RAMP3 SPP1 IL11 CTSW DUSP5 IL23A CCL2 BST2 EPHA2 MMP3 CD163 COL5A3 S100A2 MKI67 IL1RN IL36G FOS HILPDA CD8B ANGPTL1 HSD3B2 RB1 CSF2 CD5L PTGDR2 TM4SF1 RSPO2 CD8A FES IFNGR1 IL3RA HLA-DPA1 TIE1 HLA-DRA B2M HCST FCRLA LEFTY2 ENTPD1 CTLA4 DUSP2 RGS2 NRXN1 NDRG1 CDKN1A MARCO CXCL6 CXCL2 BMP1 IL12RB2 CD36 CRP CCL3 HDAC1 TOX SOX4 NLRP2 IGFBP2 CD40LG IL2RG GPR183 FZD4 BMP6 ITGA2 CEACAM1 NDUFA3 SYK ANXA2 PTK6 CHGA SERPINH1 WNT5A EFNA5 UQCRQ ADGRA3 ITGAL KRT6C CD48 DDR1 IFNAR2 ADGRB3 CIDEA IFNGR2 NOTCH1 CLEC14A CCL4 IFNB1 ARG1 CLEC4A ACVR1 YES1 CLEC10A ICAM1 CLEC2D B3GNT7 VEGFA ACE2 MGP PGR CXCR1 RGCC BECN1 CD38 PDGFRB CASP3 GAS6 ITGB5 TUBB SAA2 ADGRV1 CLDN4 TACSTD2 VEGFD KRT18 ACKR4 PTGS1 JUNB ANXA4 TBX21 CD209 RAMP1 ADGRL2 C1QB PTHLH CST7 MECOM IL20RA MMP14 ITM2A TNFRSF11A MMP10 SAA1 GPX3 STAT1 CDH1 HLA-DPB1 CXCL3 SLC2A1 ITGA3 VPREB3 IL13RA1 TAGLN PPBP TLR2 MMP9 MST1R CELSR2 COTL1 DUSP6 FGF2 PTGES3 RARG PPARA TNFRSF11B DCN SEC23A TLR7 EFNB3 FGFR1 IL1A HSPA1B PARP1 FGF1 PLAC8 FLT3LG ADGRF3 MIF IL17D SREBF1 ERBB2 EPHB3 ITK TNFRSF21 RGS1 CDH5 TNFRSF10B FGF9 CD47 VEGFB MMP12 SFN KRT13 COL5A2 CXCR3 NOSIP GPNMB H2AZ1 ITGB6 RSPO1 MZB1 IL1B S100P KRT23 PF4 BTK IGFBP3 EPOR SLC40A1 SELENOP ANGPT4 TSC22D1 FABP4 DST BAX ADGRE2 SMAD4 MZT2A CX3CR1 SMARCB1 CENPF ARF1 MET COL9A2 CSF1R CAV1 CCL26 LTF LIF GDF10 MTOR NPR1 TGFB2 TNFRSF14 MMP19 PTPRCAP RORA MX1 CEACAM6 LGALS1 RPL34 CASP8 IFNAR1 HBA1 DMBT1 NPR3 EFNB2 RPL22 IL16 FZD6 ADGRG6 ZBTB16 IL6ST XCL2 COL1A2 CSF3 ADGRF4 POU5F1 SNAI1 RARRES2 TPSB2 CCL5 IL1R2 LAMP2 MYL9 GLUD1 GDF6 PDGFB HSPA1A CYSTM1 C11orf96 CD59 ICAM3 CYP1B1 BMX IL33R THBS2 TSHZ2 TPSAB1 CLEC1A TNFRSF4 IFNL2 KDR APOB ANGPT2 IFIH1 HDAC4 TNFRSF13B HLA-A RPL32 CD33 EPHA4 TTR NLRP3 COL3A1 NLRC4 CD52 FYN CCL19 MMP8 MXRA8 NFKB1 LCN2 KRT1 CXCR6 PTGS2 KRT20 DLL1 CCL28 KRT14 CALM1 ERBB3 MAPK14 CD4 OXGR1 ST6GAL1 COL15A1 THBS1 NTRK2 ADGRG3 UQCR11 NRG1 COL4A5 CAMP KRT10 SCG5 ITGA5 VEGFC FZD3 STAT5B FGF18 CLEC5A EOMES ADGRG5 NOD2 DDC CD24 EZR CDKN3 S100B SOD2 COL17A1 INHA SMAD3 TNFRSF17 C5AR2 TWIST1 PNOC CRIP1 CSF2RB ADGRE1 DNTT MAML2 ADGRL4 FAP ABL2 STMN1 STAT6 S100A10 ICOSLG YBX3 IL27RA ATR NRIP3 IGFBP7 CHEK1 KITLG CCL8 CNTFR IGFBP6 S100A8 CXCL8 LGALS9 SIGIRR PRF1 CHI3L1 COL27A1 CXCL13 NPPC PGF KRT8 CSHL1 KRT86 IL2RA CD83 IL4R ANGPT1 KRT17 SPINK1 TYK2 INS MRC2 CD40 WIF1 TNF SERPINA3 XCL1 LY75 IL1RAP PDCD1LG2 MERTK TNFSF14 PECAM1 MT1X CD14 SRGN VSIR DDR2 HCAR3 HTT KRT80 KIT TNFRSF10C CD34 BCL2 CCL3L3 JUN IL12RB1 HDAC3 IRF4 SRD5A1 XBP1 EFNA4 NR1H2 TIMM13 BBLN TWIST2 CD70 CXCL14 JAK1 COL1A1 IL12A ALCAM ADGRA2 ITGA1 CCL13 CD74 TNFSF9 AR GDF15 FGF7 TNFRSF1B RYK LGALS3BP ATF3 TLR4 ARTN PROKR1 JAG1 ETV4 CRYAB IL6 RPL21 FGR TPM2 IL10RB CCR1 ZFP36 IL2RB KRT19 CCL11 RBPJ ITGA9 IL32 TNFRSF18 HDAC11 PET100 COL11A1 DPP4 LDLR EPHA7 IL17B FCER1G TFEB DNMT1 SERPINA1 MYC SST RSPO3 EPHB4 VIM ENG ESAM LEP ALOX15B FGFR3 IFIT1 BATF PPARG MRC1 SAT1 NPPB CD44 IL7 NCR1 S100A9 GLUL IRF3 RXRA CLEC2B CD19 PPP1R15A HCAR2 ELANE GDNF IL10RA DNMT3A GZMH AHI1 HSP90AB1 FGF12 PDGFA LAG3 SQSTM1 MT2A LYN PTGES2 JCHAIN MAP1LC3B IL1R1 VCAN COL16A1 DHRS2 SCGB3A1 S100A4 NKG7 HCK G6PD CD9 IL2 CFLAR COL4A1 HLA-C HMGN2 IFNA1 PIGR GPER1 CXCL9 TGFBR2 SOSTDC1 CASR C1QC PDGFRA APP ADGRL1 STAT4 EPHA3 CXCL10 STAT3 ITGAV APOA1 CD27 FAS CCR2 FCGBP MPO OAS2 NANOG ACE

Column: mmc7.xlsx-ICZ-ligand
Genes (6): ICAM2 TNFSF10 JAG1 MIF EFNA4 EFNA5

Column: mmc7.xlsx-ICZ-receptors
Genes (5): ITGB2 TNFRSF10B EPHA2 CD74 NOTCH1

Column: mmc8.xlsx-MCZ-ligand
Genes (10): TNFSF12 IFNG PDGFA CSF1 CCL5 SPP1 CCL3 ICAM1 JAG1 HLA-DRA

Column: mmc8.xlsx-ICZ-ligand
Genes (6): CSF1 HLA-DRA FASLG TNFSF14 SPP1 EFNB1

Column: mmc8.xlsx-ICZ-receptors
Genes (5): CSF1R CD4 LTBR CD44 FAS
